Paper: PMC8550792
Source: Rummagene, which extracts columns of genes from supplementary tables. Genes are given as human symbols even where the study used another organism, and not in the table's order.

Column: mmc2.xlsx-Known_target_profile_HSP90i-Unnamed_2
Caption: drug discovery project (Brough et al., 2008) show micromolar off-target inhibition of several kinases (**Table S1**)  Table S1. Known target profile of selected HSP90 inhibitors, related to Figure 1
Genes (15): CBR1, PRKD2, RPS6KA3, CDK2, ROCK2, HSP90AB1, HSP90B1, MET, PRKD3, CSF1R, ROCK1, TRAP1, PIM1, HSP90AA1, LTK

Column: mmc6.xlsx-Kinase_panel_screening-Table_S5_kinase_panel_screening_of_representative_HSP90_inhibitors_related_to_Figure_6
Caption: other HSP90 inhibitors were tested in a 16-kinase panel (Tables S1, S2, S3, S4, **S5**)  Table S5. Kinase panel screening of representative HSP90 inhibitors, related to Figure 6
Genes (10): ABL1, DDR1, NTRK3, FYN, FGR, PEAK1, LCK, PASK, BLK, NTRK1
